Paper: PMC12665764 (part 1 of 2)
Source: Rummagene, which extracts columns of genes from supplementary tables. Genes are given as human symbols even where the study used another organism, and not in the table's order.

Column: Table3.xlsx-Table_S3-2-Table_S3-2_Protein-protein_interaction_PPI_of_AD-related_genes_based_on_Protein_Protein_Interaction_STRING_module
Genes (1893): A2M, AATF, ABCA1, ABCB6, ABCC2, ABCC8, ABCG1, ABCG2, ABL1, ACACA, ACAT1, ACE, ACE2, ACHE, ACKR2, ACKR3, ACO1, ACO2, ACOT8, ACSL6, ACSS2, ACTB, ACTG1, ACTG2, ACTR2, ACVRL1, ADA, ADAM10, ADAM17, ADAM9, ADAMTS13, ADAMTS3, ADAMTS4, ADCY2, ADCYAP1, ADD3, ADH1B, ADH6, ADIPOQ, ADIPOR1, ADORA1, ADORA2A, ADRB1, ADRB2, ADRM1, AGER, AGO1, AGPS, AGRN, AGTR1, AGTR2, AHCYL1, AHNAK, AHR, AHSA1, AICDA, AIM2, AIMP1, AIMP2, AKAP5, AKAP9, AKR1A1, AKR1C2, AKR1C4, AKT1, AKT2, ALAD, ALAS1, ALB, ALDH1A1, ALDH1A2, ALDH1L1, ALDH2, ALDH7A1, ALOX12, ALOX5, ALOX5AP, AMFR, AMOTL1, AMPH, ANGPT1, ANGPT2, ANK1, ANK3, ANP32A, ANPEP, ANXA1, ANXA5, ANXA6, AOC3, AP2A2, AP4M1, APC, APC2, APCDD1, APCS, APEH, APEX1, APH1A, APH1B, APLP1, APLP2, APOA1, APOA2, APOA4, APOA5, APOB, APOC1, APOC2, APOC3, APOC4, APOD, APOE, APOF, APP, APPL1, APRT, AR, ARG1, ARG2, ARHGAP24, ARRB1, ARRB2, ARTN, ASAH1, ASCC1, ASCC2, ASL, ASRGL1, ATCAY, ATF2, ATF4, ATF6, ATG4B, ATG4C, ATG5, ATM, ATP2B4, ATP4A, ATP5F1B, ATP5MC1, ATP5MC2, ATP5PD, ATP5PF, ATP5PO, ATP6V0D1, ATP6V0E1, ATP6V1B2, ATP6V1E1, ATP6V1H, ATP7A, ATP7B, ATXN1, ATXN2, ATXN3, AVPR2, AZI2, AZIN2, B3GAT1, BACE1, BAG1, BAG2, BAG3, BAG5, BAK1, BAP1, BAX, BCAN, BCAP31, BCAR1, BCHE, BCL2, BCL2A1, BCL2L11, BCL2L2, BCL3, BCL6, BCR, BCS1L, BDKRB2, BDNF, BECN1, BHLHE40, BID, BIN1, BIRC3, BLM, BLNK, BLVRA, BMI1, BMP1, BMP4, BMP6, BMS1, BNIP3, BPTF, BRAP, BRCA1, BRCA2, BRD3, BRD4, BSG, BST1, BTK, C1QA, C1QBP, C1R, C2, C3, C3AR1, C4A, C4B, C4BPA, C5, C5AR1, C9, CACNA1C, CACNA1G, CACYBP, CAD, CALB2, CALCA, CALCOCO2, CALCR, CALM1, CALM2, CALM3, CALML5, CALR, CAMK1D, CAMK2A, CAMKK2, CAMP, CAPN1, CAPN2, CARD14, CARD8, CASP1, CASP2, CASP3, CASP4, CASP6, CASP7, CASP8, CASP9, CASR, CAST, CAT, CAV1, CBS, CBX5, CCHCR1, CCK, CCKAR, CCL1, CCL11, CCL19, CCL2, CCL21, CCL26, CCL3, CCL4, CCL4L2, CCL5, CCL8, CCN2, CCNC, CCND1, CCNE2, CCR2, CCR3, CCR5, CCR6, CCRL2, CCT2, CD14, CD163, CD19, CD200, CD200R1, CD209, CD274, CD28, CD2AP, CD36, CD38, CD40, CD40LG, CD44, CD46, CD47, CD55, CD59, CD63, CD68, CD69, CD74, CD80, CD81, CD86, CD8A, CDA, CDC25B, CDC25C, CDC42, CDCA5, CDH1, CDH2, CDK1, CDK4, CDK5, CDK5R1, CDK5RAP2, CDK9, CDKAL1, CDKN1A, CDKN1B, CDKN2A, CDKN2D, CDR2, CDSN, CEACAM5, CEBPB, CEBPZ, CELF1, CENPK, CERT1, CES1, CETP, CFB, CFD, CFH, CFI, CFL1, CFL2, CFLAR, CFTR, CGA, CGB3, CGB8, CH25H, CHAF1B, CHEK1, CHEK2, CHGB, CHIT1, CHM, CHMP2B, CHRFAM7A, CHRM1, CHRM2, CHRM3, CHRNA2, CHRNA3, CHRNA4, CHRNA7, CHRNB2, CISD2, CISH, CLCF1, CLDN1, CLDN5, CLDN8, CLN5, CLU, CNP, CNR1, CNR2, CNTF, CNTFR, CNTN1, CNTN2, COASY, COL11A1, COL17A1, COL18A1, COL3A1, COL4A4, COMT, COPS5, COTL1, COX10, COX5A, COX6B1, CP, CPE, CPLX1, CPLX2, CPOX, CPS1, CPT1A, CR1L, CRADD, CREB1, CREB3, CREB3L1, CREBBP, CRH, CRHBP, CRK, CRMP1, CRP, CRYAB, CS, CSE1L, CSF1, CSF1R, CSF2, CSF2RB, CSF3, CSF3R, CSNK1D, CSNK1E, CSNK1G2, CSNK1G3, CSNK2A1, CST3, CTBP1, CTCF, CTNNA3, CTNNB1, CTNNBL1, CTNND1, CTSB, CTSD, CTSG, CTSK, CTSL, CTSS, CTSZ, CTTN, CX3CL1, CX3CR1, CXCL1, CXCL10, CXCL11, CXCL12, CXCL2, CXCL8, CXCL9, CXCR1, CXCR2, CXCR3, CXCR4, CXCR6, CYBB, CYCS, CYP11A1, CYP19A1, CYP1A2, CYP26A1, CYP27A1, CYP2B6, CYP2C19, CYP2C9, CYP2J2, CYP3A4, CYP46A1, CYP7B1, DAB1, DAO, DAPK1, DAPK2, DAXX, DBH, DBI, DCAF7, DCN, DCTN4, DCTN6, DCX, DDIT3, DDIT4, DDX25, DDX39B, DEFA1, DEFB104A, DEFB4A, DEPTOR, DGKQ, DGKZ, DHCR24, DHFR, DIAPH1, DIO1, DKK1, DKK2, DKK3, DLD, DLG1, DLG2, DLG3, DLG4, DLL1, DLST, DMD, DNAJA3, DNAJB1, DNAJC5, DNM1, DNM1L, DNM2, DNMT1, DOCK2, DOCK3, DOCK8, DPP4, DPYSL2, DPYSL5, DRD1, DRD2, DRD3, DRD4, DROSHA, DSC1, DSC3, DSG1, DTL, DVL1, DYRK1A, DYSF, E2F1, EBNA1BP2, ECE1, EDN1, EDNRA, EEF1A1, EEF2K, EFNA5, EGF, EGFR, EGR2, EHMT1, EHMT2, EIF1, EIF2AK2, EIF2AK3, EIF2S1, EIF2S2, EIF2S3, EIF3E, EIF4A1, EIF4A2, EIF4E, EIF4EBP1, EIF4G2, EIF5, ELANE, ELK1, ELMO1, ELN, ELOC, ENO1, ENO2, ENPEP, EP300, EPC2, EPHB2, EPHX2, EPO, EPOR, ERBB2, ERBB4, ERCC1, ESR1, ESR2, ETS2, EXOC3L2, EXOSC6, EZH2, EZR, F11, F11R, F12, F13A1, F13B, F2, F2R, F2RL2, F2RL3, F3, F9, FAF1, FANCD2, FANCG, FAS, FASLG, FAT1, FBXO7, FBXW7, FCGR1A, FCGR2A, FCGR3A, FCGR3B, FERMT2, FES, FGF1, FGF10, FGF13, FGF2, FGF21, FGF23, FGF9, FGFR1, FGFR3, FGFR4, FHL2, FIS1, FKBP1A, FKBP4, FLNA, FLNB, FLOT1, FLT4, FMR1, FN1, FOLH1, FOS, FOSB, FOXA2, FOXM1, FOXO1, FOXO3, FPR2, FRK, FRMD6, FSHR, FSIP1, FTH1, FUS, FXN, FYN, G6PD, GAB1, GAB2, GABPA, GABRG3, GAD1, GAD2, GADD45A, GADD45GIP1, GADL1, GAL, GALNS, GAP43, GAPDH, GAPDHS, GART, GAS6, GAST, GATA1, GC, GCG, GDF11, GDF15, GDF2, GDNF, GEMIN4, GEMIN7, GFAP, GFRA1, GFRA3, GFRA4, GGA1, GGA3, GGT1, GH1, GHR, GHSR, GIP, GJA1, GJB6, GLB1, GLI1, GLI2, GLI3, GLP1R, GLS, GLS2, GLUL, GMPR, GNA12, GNAI1, GNB3, GNE, GNPDA2, GOLGA2, GOLGA4, GORASP1, GPC1, GPI, GPNMB, GPR50, GPT, GRAP2, GRB2, GREM2, GRIA1, GRIA2, GRIA3, GRIA4, GRIN1, GRIN2A, GRIN2B, GRIN3A, GRIN3B, GRIP1, GRM1, GRM2, GRM3, GRM5, GRN, GSK3A, GSK3B, GSN, GSR, GSTK1, GSTM1, GSTM2, GSTM3, GSTO1, GSTO2, GSTP1, GSTT2B, GSTZ1, GTF2H1, GUSB, GYPA, GYPB, GYPC, GZMB, H2BC12, H4C1, H4C11, H4C12, H4C13, H4C14, H4C15, H4C2, H4C3, H4C4, H4C5, H4C6, H4C8, H4C9, HAGH, HAMP, HAP1, HCK, HCLS1, HCN1, HCRT, HCRTR2, HDAC1, HDAC2, HDAC3, HDAC4, HDAC6, HDAC9, HDLBP, HECW1, HERC2, HEY2, HFE, HGF, HGS, HHIP, HIF1A, HIP1, HK1, HLA-A, HLA-B, HLA-C, HLA-DQA1, HLA-DRA, HLA-DRB1, HLA-DRB5, HLA-G, HMGA1, HMGB1, HMGB2, HMGCR, HMGCS2, HMOX1, HMOX2, HNF4A, HNMT, HNRNPA1, HNRNPC, HNRNPDL, HNRNPK, HOMER1, HOOK1, HOOK2, HOOK3, HP, HPGDS, HPSE, HSD11B1, HSD17B1, HSD17B4, HSD17B6, HSD17B7, HSP90AA1, HSP90AB1, HSPA1A, HSPA1B, HSPA2, HSPA4, HSPA5, HSPA8, HSPA9, HSPB1, HSPB2, HSPB3, HSPB6, HSPD1, HSPG2, HTR1A, HTR1B, HTR1F, HTR2A, HTR2C, HTR4, HTR6, HTR7, HTRA2, HTT, HYOU1, IAPP, IARS1, ICAM1, IDE, IDH1, IDH2, IDO1, IFIT3, IFNA1, IFNA13, IFNAR1, IFNB1, IFNG, IFNL3, IGBP1, IGF1, IGF1R, IGF2, IGFALS, IGFBP1, IGFBP3, IGFBP5, IKBKB, IL10, IL12B, IL13, IL15, IL16, IL17A, IL18, IL19, IL1A, IL1B, IL1R1, IL1RAP, IL1RN, IL2, IL23A, IL23R, IL27RA, IL2RB, IL31RA, IL33, IL33R, IL37, IL4, IL4R, IL5, IL6, IL6R, IL6ST, IL7, IL9, IL9R, ILK, IMMT, ING1, INPP5D, INPPL1, INS, INS-IGF2, INSIG1, INSR, INSRR, IRAK1, IREB2, IRF3, IRF7, IRF8, IRS1, IRS2, IRS4, ITGAL, ITGAM, ITGAV, ITGAX, ITGB1, ITGB2, ITGB3, ITIH4, ITPKB, ITPR1, ITPR2, ITPR3, ITSN1, ITSN2, JAG1, JAG2, JAK2, JAM2, JUN, JUNB, JUND, KALRN, KAT5, KAT8, KAZN, KCNC4, KCNE3, KCNIP3, KCNJ13, KCNMA1, KCNN2, KDM1A, KDM1B, KDM4A, KDR, KEAP1, KHDRBS1, KHSRP, KIAA0319, KIDINS220, KIF11, KIF17, KIF5A, KL, KLC1, KLF4, KLK3, KLK4, KLK6, KLKB1, KLRC1, KMT2A, KNG1, KRIT1, L3MBTL2, LAMA1, LAMC1, LAMC2, LAMC3, LAMP2, LAYN, LBP, LBR, LCAT, LCK, LCN2, LCT, LDHA, LDLR, LEP, LEPR, LGALS3, LGALS9, LGMN, LGR5, LGR6, LHCGR, LIF, LIFR, LIG1, LIG3, LILRB2, LIN28A, LIPC, LMNA, LMNB1, LOC102723407, LOC102724334, LOX, LPA, LPAR2, LPAR3, LPL, LRAT, LRP1, LRP2, LRP6, LRP8, LRPAP1, LRRK2, LRRTM3, LRSAM1, LSM2, LTC4S, LTF, LYN, M6PR, MAFF, MAG, MAK16, MAOA, MAOB, MAP1A, MAP1B, MAP1LC3A, MAP1LC3B, MAP2K1, MAP2K2, MAP2K3, MAP2K4, MAP3K5, MAP3K7, MAPK1, MAPK14, MAPK3, MAPK7, MAPK8, MAPK8IP1, MAPK8IP3, MAPK9, MAPKAPK2, MAPKAPK5, MAPT, MARCKS, MARK1, MARK3, MARK4, MARS1, MAS1, MASP1, MAT1A, MAT2A, MBD2, MBL2, MBTPS1, MC1R, MCIDAS, MCL1, MCM2, MDH2, MDM4, MECP2, MED12, MED23, MEF2A, MEF2C, MEF2D, MEFV, MET, MFAP1, MFF, MFGE8, MFN2, MGAM, MGLL, MICB, MIF, MLKL, MLLT3, MME, MMP1, MMP13, MMP14, MMP2, MMP3, MMP7, MMP9, MMUT, MNAT1, MOG, MOGAT3, MOV10, MPHOSPH6, MPI, MPO, MPST, MPZL1, MRC1, MRE11, MS4A1, MS4A2, MS4A6A, MS4A6E, MSH2, MSH3, MSI2, MSRB1, MSRB2, MSRB3, MT-CO3, MT-CYB, MTHFD1, MTHFD1L, MTHFR, MTNR1B, MTOR, MTR, MTRR, MUC1, MUC4, MUL1, MUTYH, MX1, MYC, MYD88, MYH9, MYLIP, MYO18A, MYO6, NACA, NAMPT, NANOG, NANS, NAT1, NAT10, NAT2, NAT8, NCAM1, NCAM2, NCAPH2, NCF1, NCKAP1, NCSTN, NDE1, NDFIP1, NDP, NDUFA5, NDUFA6, NDUFA9, NDUFB8, NECAB3, NECTIN2, NEDD4, NEDD9, NEFL, NEFM, NES, NEU1, NEUROD1, NFASC, NFATC2, NFATC3, NFATC4, NFE2L1, NFE2L2, NFKB1, NFKB2, NGF, NGFR, NLGN1, NLRC4, NLRP1, NLRP12, NLRP3, NME1, NMNAT1, NMNAT2, NOC2L, NOG, NOLC1, NOP53, NOS1, NOS2, NOS3, NOTCH1, NOX4, NPC1, NPC1L1, NPC2, NPHP1, NPM1, NPM3, NPPA, NPTN, NQO1, NR0B1, NR1H2, NR1H3, NR1I2, NR1I3, NR3C1, NR3C2, NR4A2, NR5A1, NRBF2, NRCAM, NRDC, NRF1, NRG1, NRGN, NRIP1, NRXN1, NT5C3A, NT5E, NTN1, NTRK1, NTRK2, NTS, NTSR1, NTSR2, NUCKS1, NUCLEOLIN, NUDT1, NUFIP2, NUMB, NUP153, NUP160, NUP62, NXF1, OAS3, OAT, OCA2, OCLN, OGDH, OGDHL, OGT, OLIG2, OLR1, OPA1, OPRM1, OPTN, ORM1, ORM2, OSM, OTC, OTOF, OTUB1, OXT, P2RX1, P2RX3, P2RX4, P2RX5, P2RX6, P2RY1, P2RY12, P2RY2, PABPC4, PAFAH1B2, PAG1, PAGR1, PAK1, PAK3, PARD3, PARK7, PARP1, PARVB, PAWR, PAX6, PAXIP1, PC, PCK1, PCLAF, PCNA, PCP4, PCSK9, PCYT1A, PCYT1B, PDC, PDCD1, PDCD4, PDCL3, PDE4A, PDE4D, PDE5A, PDE7A, PDE7B, PDGFB, PDGFRB, PDIA6, PDSS2, PDYN, PDZD2, PEBP1, PECAM1, PELI1, PEMT, PENK, PER1, PER2, PER3, PFDN5, PFKFB3, PGD, PGF, PGPEP1, PGR, PGRMC1, PHB2, PI4KA, PIK3C3, PIK3CA, PIK3CB, PIK3CD, PIK3CG, PIK3R1, PIK3R2, PIK3R3, PIKFYVE, PILRA, PIN1, PINK1, PITX2, PIWIL1, PIWIL4, PKM, PLA2G15, PLA2G2A, PLA2G3, PLA2G6, PLA2G7, PLAT, PLAU, PLAUR, PLB1, PLCB1, PLCG2, PLCL1, PLD1, PLD2, PLD3, PLD4, PLEK, PLG, PLK1, PLP1, PLPP4, PLTP, PLXNB1, PMP22, PNO1, PNP, PNPLA2, PNPLA7, POLB, POLD1, POLE3, POMC, PON1, POR, POU2F1, POU2F3, POU5F1, PPARA, PPARD, PPARG, PPARGC1A, PPARGC1B, PPIA, PPIB, PPID, PPIF, PPIG, PPIL1, PPIL2, PPL, PPME1, PPP1CA, PPP1CB, PPP1R15A, PPP1R1A, PPP2CA, PPP2R1A, PPP2R2B, PPP2R5E, PPP3CA, PPP3R1, PPT1, PPY, PRDX1, PRDX3, PRDX6, PRKAA1, PRKAA2, PRKAB1, PRKACA, PRKACB, PRKAR1A, PRKCA, PRKCB, PRKCE, PRKN, PRKRA, PRL, PRND, PRNP, PROC, PROS1, PRPF6, PRRT2, PRX, PSCA, PSEN1, PSEN2, PSENEN, PSIP1, PSMB2, PSMB6, PSMB9, PSMD2, PSMD3, PSMD7, PSMD9, PSPH, PSPN, PTBP1, PTDSS1, PTEN, PTGDS, PTGER1, PTGER2, PTGER3, PTGES, PTGES2, PTGES3, PTGS1, PTGS2, PTK2B, PTN, PTPA, PTPN1, PTPN11, PTPN13, PTPRC, PVALB, PVR, PYCARD, PYY, QRFP, RAB10, RAB11A, RAB11B, RAB21, RAB27A, RAB29, RAB3A, RAB5A, RAB7B, RABEP1, RABGEF1, RAC1, RAC2, RACK1, RAD23B, RAD52, RAF1, RAMP2, RAN, RANBP9, RAP1A, RAPGEF3, RAPGEF4, RASA1, RASGRF1, RB1, RBBP6, RBL2, RBM8A, RBP4, RCAN1, RCOR1, REG1A, RELA, RELB, RELN, REN, RENBP, REST, RET, RETN, RGS4, RHD, RHO, RHOA, RIPK1, RMDN3, RND1, RNF146, RNF19A, RNMT, ROCK1, ROCK2, RORA, RPA1, RPL13, RPL15, RPL29, RPS21, RPS23, RPS3A, RPS6, RPS6KB1, RPSA, RRAS, RTN3, RTN4, RTN4R, RUNX1, RUNX1T1, RXRA, RYR3, S100A10, S100A12, S100A6, S100A8, S100A9, S100B, SAA1, SAA2, SARDH, SCARB1, SCARB2, SCD, SCD5, SCFD1, SCG2, SCG3, SCP2, SDCBP2, SDS, SEL1L, SELE, SELENOP, SELENOS, SEMA3A, SEMA4D, SEMA6A, SEPTIN1, SEPTIN2, SEPTIN8, SERPINA1, SERPINC1, SERPINE1, SERPINE2, SERPINF1, SERPINF2, SERPING1, SET, SETD2, SETD7, SETMAR, SETX, SFPQ, SFTPA1, SGCA, SGCG, SGK1, SGK3, SGMS1, SGMS2, SGSM3, SH2B3, SH3GL2, SH3PXD2A, SH3RF1, SHANK1, SHANK2, SHANK3, SIGMAR1, SIL1, SIRT1, SIRT2, SIRT3, SIRT5, SIRT6, SLC10A2, SLC11A2, SLC17A7, SLC18A1, SLC18A2, SLC18A3, SLC1A2, SLC25A20, SLC25A4, SLC29A4, SLC2A1, SLC2A4, SLC30A6, SLC31A1, SLC32A1, SLC35A2, SLC40A1, SLC47A1, SLC5A2, SLC6A3, SLC6A4, SLC7A11, SLC8A1, SLCO6A1, SMAD1, SMAD2, SMAD7, SMPD1, SMPD2, SMPD3, SMUG1, SNCA, SNCAIP, SND1, SNRNP70, SNRPG, SNTG1, SNW1, SNX12, SNX27, SOCS1, SOCS2, SOCS3, SOCS4, SOCS6, SOCS7, SOD1, SOD3, SORCS1, SORCS2, SORL1, SORT1, SOS1, SOS2, SOX2, SOX5, SP1, SPARC, SPECC1, SPG7, SPHK1, SPHK2, SPI1, SPON1, SPP1, SPTBN1, SQLE, SQSTM1, SREBF2, SRF, SRM, SRPK2, SRR, SRRM2, SRSF1, SRSF2, SRSF3, SRSF5, SRSF6, SST, SSTR2, SSTR3, SSTR4, ST8SIA1, STAM2, STAR, STAT1, STAT3, STIM1, STIM2, STING1, STIP1, STK11, STMN1, STS, STUB1, STX1A, STX1B, STXBP1, SUCLG2, SUMO1, SUMO2, SUOX, SURF1, SV2A, SV2C, SYK, SYN1, SYN2, SYNJ1, SYNPO, SYP, SYT1, SYVN1, SZT2, TAB3, TAC1, TANK, TARBP2, TARDBP, TAT, TAX1BP1, TBK1, TBP, TBPL1, TBX21, TCF3, TCF4, TCF7L2, TCIRG1, TCN2, TCP1, TDO2, TDP1, TDP2, TDRD9, TERF1, TERF2, TERF2IP, TERT, TF, TFAM, TFCP2, TFDP1, TFIP11, TFPI2, TGFB1, TGFB2, TGFB3, TGFBI, TGFBR1, TGFBR2, TGM1, TGM2, TH, THBS1, THBS4, THOP1, THRA, TIA1, TIGAR, TIMP3, TKT, TLE1, TLE3, TLN2, TLR2, TLR3, TLR4, TLR5, TLR6, TLR8, TLR9, TM7SF2, TMED10, TMPRSS6, TNC, TNF, TNFAIP1, TNFAIP6, TNFRSF1A, TNFRSF1B, TNFRSF21, TNFSF10, TNFSF11, TNNI3, TNR, TOLLIP, TOMM20, TOMM40, TOMM70, TOPORS, TP53, TP53BP1, TP53BP2, TP53INP1, TP73, TPH1, TPH2, TPK1, TPM1, TPP1, TPPP, TPT1, TPTEP2-CSNK1E, TPX2, TRA2B, TRADD, TRAF2, TREM1, TREM2, TREML2, TRH, TRIB3, TRIM27, TRPA1, TRPC4AP, TRPC6, TRPM1, TRPM7, TRPV1, TRPV4, TSC1, TSC2, TSC22D3, TSHR, TSPAN7, TSPO, TTN, TTR, TUBA1B, TUBA4A, TUBB4B, TWIST1, TXN, TXNIP, TXNRD1, TXNRD2, TYK2, TYR, TYROBP, TYRP1, UBA52, UBB, UBC, UBE2D2, UBE2I, UBE2K, UBE2L3, UBE2V1, UBQLN1, UBQLN2, UBR1, UBR5, UBTF, UCHL1, UCN3, UGCG, UGT1A1, UNC5C, UQCRC1, UROD, USF2, USP10, USP13, USP14, USP39, USP9X, UTRN, UVRAG, VAC14, VAMP1, VAMP2, VAV1, VCAM1, VCAN, VCP, VDAC1, VEGFC, VIM, VIP, VLDLR, VPS26A, VPS35, VPS4A, VWF, WARS1, WAS, WASF1, WASF2, WASF3, WDHD1, WDR41, WDR48, WEE1, WIF1, WNK1, WNT1, WNT2B, WNT3A, WNT5A, WT1, WWOX, XAB2, XBP1, XIAP, XPO5, XPR1, XRCC1, YBX1, YES1, YWHAZ, YY1, ZAP70, ZC3H14, ZMYM2, ZMYM3, ZNF217

Column: Table3.xlsx-Table_S3-2-Unnamed_1
Genes (1895): A2M, AATF, ABCA1, ABCA2, ABCA7, ABCC1, ABCC2, ABCG1, ABI3, ABL1, ACACA, ACE, ACE2, ACHE, ACKR1, ACKR2, ACKR3, ACO1, ACO2, ACSL6, ACSS2, ACTB, ACTG1, ACTR2, ADA, ADAM10, ADAM12, ADAM17, ADAMTS4, ADCY10, ADCY2, ADCYAP1, ADH1B, ADH6, ADI1, ADIPOQ, ADM, ADORA1, ADORA2A, ADRA1A, ADRA2A, ADRA2B, ADRB1, ADRB2, ADRM1, AFF1, AGAP2, AGER, AGO1, AGRN, AGT, AGTR1, AGTR2, AHI1, AHNAK, AHR, AHSG, AIF1, AIM2, AIMP2, AKAP9, AKR1A1, AKR1C4, AKT1, AKT2, ALAD, ALAS1, ALB, ALDH1A1, ALDH1A2, ALDH1L1, ALDH2, ALDH7A1, ALOX12, ALOX15, ALOX5, ALPI, ALPP, ALS2, AMFR, AMOTL1, AMPH, ANGPT1, ANGPT4, ANGPTL2, ANK1, ANK3, ANKK1, ANP32A, ANPEP, ANXA1, AOC2, AOC3, AP4M1, APBA1, APBA2, APBA3, APBB1, APBB2, APBB3, APC, APC2, APEH, APEX1, APH1A, APH1B, APOA1, APOA2, APOA4, APOA5, APOB, APOC1, APOC2, APOC3, APOC4, APOD, APOE, APOF, APOM, APP, APPL1, APRT, AR, ARAP3, ARC, ARG1, ARG2, ARHGAP20, ARHGEF2, ARHGEF7, ARID4B, ARMS2, ARR3, ARRB1, ARRB2, ARSA, ARTN, ASAH1, ASCC1, ASIP, ASL, ASPA, ASPM, ASRGL1, ASTN2, ATF2, ATF4, ATF6, ATF7IP, ATG12, ATG5, ATIC, ATM, ATP12A, ATP2B4, ATP5F1A, ATP5F1B, ATP5MC1, ATP5MC2, ATP5PD, ATP5PF, ATP5PO, ATP6V0E1, ATP6V1B2, ATP6V1E1, ATP6V1H, ATP7A, ATP7B, ATXN1, ATXN2, ATXN3, AVP, AZI2, AZIN2, AZU1, B3GALT4, BACE1, BACE2, BACH1, BAG1, BAG2, BAG3, BAG5, BAK1, BAP1, BAX, BBC3, BCAR1, BCHE, BCL2A1, BCL2L11, BCL2L2, BCL3, BCL6, BCR, BDNF, BECN1, BGN, BID, BIN2, BIRC3, BLM, BLNK, BLVRA, BMI1, BMP4, BMP6, BMPER, BMS1, BNIP3, BRCA1, BRCA2, BRD2, BRD4, BST1, BTK, C1D, C1QA, C1QBP, C1R, C2, C3, C4A, C4B, C4BPA, C5, C5AR1, C9, C9orf72, CACNA1C, CACNA1G, CACYBP, CAD, CALB1, CALB2, CALCA, CALCOCO2, CALCR, CALM1, CALM2, CALM3, CALML5, CALR, CAMK1D, CAMK2A, CAMK4, CAMKK2, CAMP, CAPN1, CAPN2, CARD8, CASP1, CASP2, CASP3, CASP4, CASP6, CASP7, CASP8, CASP9, CAV1, CBFA2T2, CBLC, CBS, CBX5, CCK, CCL1, CCL11, CCL19, CCL2, CCL20, CCL21, CCL26, CCL27, CCL3, CCL4, CCL5, CCL8, CCNC, CCND1, CCNE2, CCR2, CCR3, CCR5, CCR6, CCRL2, CCS, CCT2, CD14, CD163, CD177, CD19, CD200R1, CD209, CD226, CD28, CD2AP, CD320, CD33, CD36, CD38, CD40, CD40LG, CD44, CD46, CD47, CD55, CD59, CD63, CD68, CD69, CD74, CD80, CD81, CD86, CD8A, CDA, CDC25B, CDC42, CDC42SE2, CDCA5, CDH1, CDH13, CDH2, CDK1, CDK4, CDK5, CDK5R1, CDK5R2, CDK9, CDKN1A, CDKN1B, CDKN2A, CDKN2D, CDSN, CEACAM5, CEBPB, CEBPD, CEBPZ, CELF1, CES1, CES2, CETP, CFB, CFD, CFH, CFI, CFL1, CFL2, CFLAR, CFTR, CGA, CGB3, CGB5, CH25H, CHAF1B, CHAT, CHCHD10, CHEK1, CHEK2, CHGA, CHL1, CHM, CHMP2B, CHRM1, CHRM3, CHRNA2, CHRNA3, CHRNA4, CHRNA7, CHRNB2, CIB1, CISD3, CISH, CIZ1, CLCF1, CLDN1, CLEC1B, CLEC7A, CLK1, CLN3, CLN5, CLOCK, CLU, CNR1, CNR2, CNTF, CNTFR, CNTN1, CNTN2, CNTNAP2, COIL, COL11A2, COL18A1, COL3A1, COLQ, COQ2, COX10, COX15, COX5A, COX6B1, COX8A, CP, CPE, CPLX1, CPLX2, CPS1, CPT1A, CR1, CREB1, CREB3, CREB3L1, CREBBP, CRH, CRHBP, CRHR1, CRK, CRMP1, CRP, CRTC1, CRYAB, CRYL1, CRYZ, CS, CSF1R, CSF2, CSF2RB, CSF3, CSF3R, CSNK1D, CSNK1E, CSNK1G2, CSNK1G3, CST3, CST7, CTBP1, CTCF, CTF1, CTNNA2, CTNNA3, CTNNB1, CTNNBL1, CTNND1, CTNND2, CTSB, CTSD, CTSK, CTSL, CTSS, CTSZ, CTTN, CUL4A, CX3CL1, CX3CR1, CXCL10, CXCL11, CXCL12, CXCL2, CXCL8, CXCL9, CXCR1, CXCR2, CXCR3, CXCR4, CXCR6, CYBB, CYCS, CYLD, CYP11A1, CYP17A1, CYP19A1, CYP1A2, CYP2B6, CYP2C19, CYP2C9, CYP2D6, CYP2J2, CYP3A4, CYP46A1, CYP7B1, CYP8B1, DAB1, DAPK1, DAPK2, DAXX, DBH, DBI, DBN1, DCAF7, DCDC2, DCN, DCTN4, DDIT3, DDIT4, DDX39A, DDX39B, DEFA1B, DEFB4A, DEFB4B, DEGS1, DENR, DEPTOR, DES, DGKZ, DHCR24, DHFR, DHRS11, DIAPH1, DIO2, DISC1, DKK1, DKK3, DLD, DLG1, DLG2, DLG3, DLG4, DLST, DMD, DNA2, DNAJB1, DNAJC5, DNM1, DNM2, DNMBP, DNMT1, DNMT3B, DOCK2, DOCK8, DPP4, DPYSL2, DPYSL3, DRD1, DRD2, DRD3, DRD4, DROSHA, DSG1, DSG2, DSPP, DST, DTL, DUSP1, DUSP6, DVL1, E2F1, EBNA1BP2, EDN1, EDNRA, EEF1A1, EEF2, EEF2K, EGF, EGFR, EGR1, EGR2, EHMT2, EIF1, EIF2AK2, EIF2AK3, EIF2AK4, EIF2S1, EIF2S2, EIF2S3, EIF3E, EIF4A1, EIF4A2, EIF4E, EIF4EBP1, EIF4G2, EIF5, ELANE, ELK1, ELMO1, ELN, ELOC, ENO1, ENO2, EOMES, EP300, EPHA1, EPHA4, EPHA8, EPHB2, EPHX2, EPO, EPOR, ERBB2, ERBB4, ERCC1, ERN1, ESR1, ESRRA, EXOC4, EZH2, EZR, F11, F11R, F12, F13A1, F2, F2R, F2RL2, F3, F9, FAAH, FABP5, FABP6, FAF1, FANCD2, FANCG, FASLG, FASN, FBXO2, FCGR1A, FCGR2A, FCGR3A, FCGR3B, FCN2, FDPS, FES, FFAR1, FGF1, FGF10, FGF13, FGF2, FGF9, FGFR1, FGFR3, FGFR4, FIS1, FKBP4, FKBP5, FKBPL, FLG, FLNA, FLNB, FLOT1, FLT1, FLT4, FMR1, FN1, FOLH1, FOS, FOSB, FOXA1, FOXM1, FOXO1, FOXO3, FOXP3, FRK, FSHR, FUS, FXN, FXYD1, FYN, FZD3, FZD4, FZD5, G3BP1, G6PD, GAB1, GAB2, GABBR1, GABRG3, GAD1, GAD2, GADD45A, GADD45GIP1, GAL, GAL3ST1, GAP43, GAPDH, GAS6, GAST, GATA1, GCG, GDF2, GDF7, GDNF, GEMIN4, GFAP, GFRA4, GGA1, GGA3, GGT1, GH1, GHR, GIP, GJA1, GLB1, GLI1, GLI2, GLI3, GLO1, GLP1R, GLS2, GLUL, GMNC, GMPR, GNA12, GNAI1, GNE, GNPAT, GNPDA2, GOLGA2, GOLPH3, GPC1, GPER1, GPHN, GPI, GPR17, GPR3, GPRC6A, GPT, GPX4, GRB2, GREM1, GREM2, GRIA1, GRIA2, GRIA3, GRIA4, GRIN1, GRIN2A, GRIN2B, GRIN3A, GRIN3B, GRK2, GRK5, GRM1, GRM3, GRM5, GRN, GSAP, GSK3B, GSKIP, GSN, GSR, GSTM1, GSTM2, GSTM3, GSTP1, GSTT2B, GSTZ1, GTF2H1, GULP1, GYPA, GYPB, GYPC, GYPE, GZMB, H2BC12, H4C1, H4C11, H4C12, H4C13, H4C14, H4C15, H4C2, H4C3, H4C4, H4C5, H4C6, H4C8, H4C9, HAMP, HAP1, HCLS1, HCN3, HCRT, HCRTR2, HDAC1, HDAC2, HDAC3, HDAC4, HDAC6, HDAC9, HDC, HFE, HGF, HGS, HHEX, HIF1A, HK1, HLA-A, HLA-B, HLA-DQA1, HLA-DQB1, HLA-DRA, HLA-DRB1, HLA-DRB5, HLA-G, HMBS, HMGB1, HMGCR, HMGCS2, HMOX1, HMOX2, HNF4A, HNMT, HNRNPA1, HNRNPA2B1, HNRNPC, HNRNPDL, HOMER1, HOMER2, HOOK1, HOOK3, HP, HPGDS, HPSE2, HSD17B10, HSD17B4, HSD17B6, HSD17B7, HSF1, HSP90AA1, HSP90AB1, HSPA1A, HSPA1B, HSPA2, HSPA4, HSPA5, HSPA8, HSPA9, HSPB1, HSPB2, HSPB3, HSPB6, HSPB8, HSPD1, HSPG2, HSPH1, HTR1B, HTR2A, HTR2C, HTR6, HTR7, HTRA2, HTT, HYLS1, IAPP, IARS1, ICAM1, IDE, IDH1, IDH2, IDO1, IFI27, IFIT3, IFITM3, IFNA1, IFNAR1, IFNB1, IFNG, IGBP1, IGF1, IGF1R, IGF2, IGF2R, IGFALS, IGFBP2, IGFBP3, IGFBP7, IKBKB, IL10, IL12A, IL12B, IL13, IL15, IL17A, IL18, IL18BP, IL1A, IL1B, IL1R1, IL1RN, IL2, IL22, IL23A, IL23R, IL24, IL27RA, IL2RB, IL31, IL31RA, IL33, IL33R, IL34, IL37, IL4, IL5, IL6, IL6R, IL6ST, IL7, IL9, ILK, IMMT, INPP5D, INPP5K, INPPL1, INS, INS-IGF2, INSIG1, INSR, INSRR, IRAK1, IRAK4, IRF3, IRF7, IRF8, IRS1, IRS2, IRS4, ITGAL, ITGAM, ITGB1, ITGB2, ITGB3, ITIH4, ITM2B, ITPKB, ITPR1, ITPR2, ITPR3, ITSN1, ITSN2, JAG1, JAK2, JUN, JUND, KALRN, KAT5, KAT8, KCNB1, KCNE3, KCNJ13, KCNMA1, KCNMB2, KCNN2, KCNQ1, KDM1A, KDM1B, KDM4A, KDR, KEAP1, KHDRBS1, KHSRP, KIAA0319, KIF5A, KL, KLC1, KLF2, KLF4, KLF8, KLHL20, KLK3, KLKB1, KLRC1, KMO, KMT2A, KNG1, KRIT1, KRT18, L1CAM, LAMA1, LAMC2, LAMP1, LAMP2, LARS1, LBP, LBR, LCAT, LCK, LCMT1, LCN2, LDHA, LDLR, LEP, LEPR, LGALS3, LGALS4, LGMN, LGR6, LHCGR, LIF, LIG1, LIG3, LILRB1, LILRB2, LIMS1, LIN28A, LINGO1, LIPA, LIPC, LIPG, LMNA, LMNB1, LOC102723407, LOX, LOXL1, LPA, LPAR2, LPAR3, LPL, LRAT, LRP1, LRP2, LRP6, LRP8, LRRK2, LSM2, LTBP2, LTF, LYN, LYZ, MACF1, MANF, MAOA, MAOB, MAP1LC3A, MAP1LC3B, MAP2K1, MAP2K4, MAP3K10, MAP3K5, MAP3K7, MAPK1, MAPK14, MAPK3, MAPK7, MAPK8, MAPK8IP3, MAPK9, MAPKAP1, MAPKAPK2, MAPKAPK5, MAPT, MARCKS, MARK3, MARS1, MAT1A, MBL2, MBOAT4, MBP, MBTPS1, MC1R, MCCC1, MCF2L, MCL1, MCM2, MCU, MDH2, MDM4, MECP2, MED12, MED12L, MEF2A, MEF2D, MET, MFAP1, MFF, MFGE8, MFN2, MGLL, MICA, MICB, MID1, MIF, MLKL, MME, MMEL1, MMP1, MMP13, MMP14, MMP2, MMP24, MMP9, MMUT, MNAT1, MOG, MOGAT3, MPHOSPH6, MPO, MPST, MPZL1, MRC1, MRE11, MS4A2, MS4A3, MS4A4A, MS4A4E, MSH2, MSH3, MSI1, MSMB, MSRA, MSTN, MT-CO3, MT-CYB, MTCH2, MTHFD1, MTHFD1L, MTHFR, MTNR1A, MTNR1B, MTOR, MTR, MTUS1, MUC1, MUTYH, MYC, MYD88, MYH6, MYH9, MYO6, MYOCD, NACA, NACC1, NAE1, NAMPT, NANOG, NAT1, NAT2, NCALD, NCAM1, NCAM2, NCAPD2, NCF1, NCOA6, NCS1, NCSTN, NDUFA12, NDUFA5, NDUFA6, NDUFA9, NDUFB8, NEDD4, NEDD9, NEFH, NEFL, NEFM, NEUROD1, NEUROG2, NFASC, NFATC3, NFATC4, NFE2L1, NFE2L2, NFKB1, NFKB2, NGB, NGF, NGFR, NIT2, NLGN1, NLN, NLRC4, NLRP1, NLRP12, NLRP3, NME1, NME2, NMNAT1, NMNAT2, NOC2L, NOC3L, NOP53, NOS1, NOS2, NOS3, NOTCH1, NOTCH3, NOTCH4, NOX4, NPC1, NPC1L1, NPL, NPM1, NPPA, NPY, NQO1, NR0B1, NR1H2, NR1H3, NR3C1, NR5A1, NRBF2, NRCAM, NRF1, NRG1, NRG3, NRGN, NRIP1, NRXN1, NRXN3, NT5C3A, NT5E, NTF3, NTF4, NTRK1, NTRK2, NTS, NTSR1, NTSR2, NUCKS1, NUCLEOLIN, NUMB, NUP160, NUP62, NUP98, NXF1, OAS3, OCA2, OCLN, ODC1, OGA, OGDHL, OGG1, OGT, OLR1, OMA1, OPA1, OPRD1, OPRM1, OPTN, OR2AG1, ORM1, ORM2, OSCAR, OSM, OTC, OXT, P2RX1, P2RX2, P2RX3, P2RX4, P2RX5, P2RX6, P2RX7, P2RY12, P4HB, PABPN1, PAGR1, PAK1, PAK3, PALM2AKAP2, PANK2, PARD3, PARK7, PARN, PARP1, PARVB, PC, PCBP4, PCK1, PCLAF, PCP4, PCSK1, PCSK9, PCYT1B, PDCD1, PDCD1LG2, PDCD4, PDCL3, PDE10A, PDE2A, PDE4A, PDE4D, PDE5A, PDE7A, PDE8B, PDE9A, PDGFB, PDGFRB, PDIA6, PDYN, PEBP1, PECAM1, PELI1, PENK, PER1, PER2, PER3, PFDN5, PFKFB3, PGD, PGR, PGRMC1, PHB2, PHF1, PICALM, PICK1, PIK3C3, PIK3CA, PIK3CB, PIK3CD, PIK3CG, PIK3R1, PIK3R2, PIK3R3, PIKFYVE, PINK1, PITRM1, PIWIL4, PKM, PKP4, PLA2G15, PLA2G2A, PLA2G4A, PLA2G7, PLAT, PLAU, PLB1, PLCB1, PLCG2, PLD1, PLD2, PLD3, PLD4, PLG, PLIN2, PLK1, PLP1, PLPP4, PLXNA2, PLXNA3, PLXNA4, PM20D1, PMEL, PML, PMM2, PMP22, PNMT, PNO1, PNP, POLB, POLD1, POLDIP2, POLG, PON3, POR, POU2F1, POU5F1, PPARA, PPARD, PPARG, PPARGC1A, PPFIA1, PPIA, PPIB, PPID, PPIF, PPIG, PPIL1, PPIL2, PPL, PPME1, PPP1CA, PPP1CB, PPP1R10, PPP1R15A, PPP1R1A, PPP1R1B, PPP1R3B, PPP1R9B, PPP2CA, PPP2R1A, PPP2R2B, PPP2R5E, PPP3CA, PPP3R1, PPP4R3A, PPT1, PPY, PQBP1, PRDX1, PRDX2, PRDX3, PRDX4, PRDX6, PREP, PRKAA1, PRKAA2, PRKAB1, PRKACA, PRKACB, PRKAR1A, PRKAR1B, PRKCA, PRKCB, PRKCD, PRKCE, PRKN, PRL, PRMT5, PRNP, PROC, PRPF19, PRPF6, PRX, PSAT1, PSEN1, PSEN2, PSIP1, PSMB2, PSMB6, PSMB9, PSMD2, PSMD3, PSMD7, PSPN, PTBP1, PTBP2, PTCH1, PTDSS1, PTEN, PTGDS, PTGER2, PTGES, PTGES2, PTGES3, PTGS2, PTK2B, PTPA, PTPN1, PTPN11, PTPN13, PTPN4, PTPN5, PTPRA, PTPRC, PURA, PVALB, PYCARD, PYY, QRFPR, RAB11B, RAB27B, RAB3A, RAB4A, RAB5A, RAB7A, RABEP1, RABGEF1, RAC1, RAC2, RACK1, RAD23B, RAD52, RAF1, RAMP2, RAN, RAP1A, RAPGEF3, RAPGEF4, RAPGEF6, RARRES2, RASA1, RB1, RBFOX1, RBL2, RBM8A, RCOR1, REEP5, REG3A, RELA, REN, RENBP, REST, RET, RETN, RFC1, RHBDD1, RHD, RHO, RHOA, RIN3, RIPK1, RMDN3, RNASE1, RND1, RNMT, ROCK1, ROCK2, RPA1, RPL15, RPL29, RPS21, RPS23, RPS3A, RPS6, RPS6KB1, RPS6KB2, RPSA, RRAS, RSPO4, RTN3, RTN4, RTN4R, RUNX1, RXRA, RYR2, RYR3, S100A1, S100A10, S100A12, S100A6, S100A8, S100A9, SAA1, SAP30L, SARDH, SART3, SCARB1, SCARB2, SCD, SCG2, SCG3, SCN1A, SCP2, SDC2, SDC3, SDF4, SDS, SEL1L, SEMA4D, SEPTIN2, SEPTIN8, SERPINA1, SERPINA3, SERPINB1, SERPINB6, SERPINC1, SERPINE1, SERPINE2, SERPING1, SET, SETD2, SETD7, SETX, SFPQ, SFRP1, SFTPC, SGCA, SGK1, SGMS1, SGMS2, SGO1, SH2B1, SH2B3, SH2D3C, SH3GL2, SH3GLB1, SH3PXD2A, SHANK1, SHANK2, SHANK3, SHBG, SI, SIL1, SIRPB1, SIRT1, SIRT2, SIRT5, SIRT6, SKIL, SLBP, SLC11A1, SLC11A2, SLC12A3, SLC16A1, SLC16A3, SLC16A4, SLC18A1, SLC18A2, SLC18A3, SLC1A3, SLC22A17, SLC22A2, SLC22A8, SLC25A4, SLC2A1, SLC2A4, SLC30A1, SLC32A1, SLC33A1, SLC35A2, SLC40A1, SLC44A4, SLC5A2, SLC6A1, SLC6A2, SLC6A3, SLC6A4, SLC8A1, SLC8A3, SLCO6A1, SLIT2, SLIT3, SLPI, SMAD1, SMAD2, SMPD1, SMPD2, SMPD3, SNAP25, SNAP91, SNCA, SNCAIP, SND1, SNRNP70, SNRPG, SNW1, SNX3, SNX8, SNX9, SOAT1, SOCS1, SOCS2, SOCS3, SOCS4, SOCS6, SOD1, SOD2, SOD3, SORCS2, SORL1, SORT1, SOS1, SOS2, SOX2, SOX6, SP1, SPG7, SPHK1, SPHKAP, SPI1, SPP1, SPTBN1, SQLE, SQSTM1, SRA1, SREBF2, SREK1, SRF, SRPK2, SRR, SRSF1, SRSF2, SRSF3, SRSF6, SST, SSTR2, SSTR3, SSTR4, ST13, STAM2, STAR, STAT1, STAT3, STIM1, STIM2, STING1, STIP1, STK11, STRADA, STS, STUB1, STX8, STXBP1, STXBP3, SUCLA2, SUCLG2, SULT2A1, SUMO2, SV2A, SV2B, SV2C, SYK, SYN1, SYNE1, SYNGR3, SYNJ1, SYNM, SYNPO, SYP, SYT1, SYVN1, TAB3, TACR2, TANK, TAOK2, TAP2, TARBP2, TARDBP, TAT, TAX1BP1, TBK1, TBP, TBPL1, TBX21, TCF3, TCF7L2, TCIRG1, TCL1B, TCP1, TDP2, TDRD9, TERF1, TERF2IP, TERT, TET1, TET2, TF, TFAM, TFDP1, TFEB, TFF1, TFRC, TGFB1, TGFB2, TGFB3, TGFBR1, TGFBR2, TH, THBS1, THBS4, THY1, TIA1, TICAM2, TIGAR, TIMP1, TIMP2, TIMP3, TIMP4, TKT, TLE1, TLE3, TLE5, TLN2, TLR4, TLR5, TLR6, TLR8, TLR9, TMED10, TMED7, TMED9, TMEM106B, TMEM97, TNC, TNF, TNFAIP1, TNFAIP6, TNFRSF1A, TNFRSF1B, TNFRSF6B, TNFSF10, TNFSF11, TNNI3, TNR, TNRC6A, TNS3, TOLLIP, TOM1, TOMM40, TOMM70, TP53, TP53BP1, TP53BP2, TP63, TP73, TPH1, TPH2, TPI1, TPP1, TPT1, TPX2, TRA2B, TRADD, TRAF2, TRAT1, TREM1, TREM2, TREML1, TREML2, TRH, TRIB3, TRIP4, TRPA1, TRPC1, TRPC4AP, TRPM2, TRPV1, TRPV4, TSC1, TSC2, TSC22D3, TSG101, TSHR, TSPAN15, TSPOAP1, TTN, TTPA, TTR, TUBA1B, TUBA4A, TUBB4B, TXN, TXN2, TXNIP, TXNRD1, TYK2, TYR, TYRO3, TYROBP, UBA52, UBASH3B, UBB, UBC, UBE2A, UBE2D2, UBE2I, UBE2K, UBE2L3, UBE2V1, UBE3A, UBQLN1, UBQLN2, UBR4, UBR5, UBXN11, UBXN4, UCHL1, UCP2, UGCG, UGT1A1, UNC5C, UNG, UQCRC1, URI1, UROD, USE1, USF1, USO1, USP14, USP2, USP39, UTP11, UVRAG, VAMP1, VAMP2, VAV1, VCAM1, VCAN, VCP, VDAC1, VIP, VLDLR, VPS26A, VPS35, VWF, WARS1, WARS2, WAS, WASF1, WASF2, WASF3, WDHD1, WDR26, WDR48, WEE1, WIF1, WNT1, WNT2B, WNT3A, WNT5A, WT1, WWC1, XAB2, XBP1, XIAP, XPO5, XPR1, XRCC1, YAP1, YBX1, YWHAZ, YY1, ZAP70, ZMYM2, ZMYM3, ZNF217
